Paper: PMC11408289
Gene lists read by software from the paper's tables and supplementary files (Rummagene). Names were converted to human gene symbols, whatever the organism studied; row order is not kept.

Column: Table1.XLSX-Sheet1-Supplementary_Table_S1_The_collection_of_various_targets
Genes (1187): ABAT, ABCB1, ABCB11, ABCC1, ABCC2, ABCC3, ABCC4, ABCC8, ABCC9, ABCG2, ACACB, ACE, ACE2, ACER2, ACHE, ACKR3, ACLY, ACP1, ACP3, ACVR2A, ACVR2B, ACVRL1, ADA, ADAM12, ADAMTS4, ADCY5, ADH1A, ADH1B, ADH1C, ADH7, ADK, ADORA3, ADRA2B, ADRA2C, ADRB2, ADRB3, ADSS2, AGBL2, AGER, AGL, AHR, AKR1B1, AKR1B10, AKR1C1, AKR1C2, AKR1C3, AKR1C4, AKT1, AKT1S1, AKT2, AKT3, ALB, ALDH1A1, ALDH1A2, ALDH1A3, ALDH1B1, ALDH2, ALDH3A1, ALDH5A1, ALOX12, ALOX15, ALOX15B, ALOX5, ALPG, ALPI, ALPL, AMDHD2, AMY2A, ANPEP, AOC1, AOC2, AOC3, APEX1, APH1A, APH1B, APOBEC3A, APP, AR, ARG1, ASAH1, ASIC3, ATG4B, ATIC, ATP12A, AURKC, AVPR1A, AVPR2, AXL, B4GALT1, BACE1, BAZ2A, BBOX1, BCHE, BCL2A1, BHMT, BMP1, BRS3, C3AR1, CA1, CA12, CA13, CA14, CA2, CA3, CA4, CA5A, CA5B, CA6, CA7, CA9, CACNA1A, CACNA1D, CACNA1S, CACNB1, CAD, CALM1, CAMK1, CAMK2A, CAMK2B, CAMK2D, CAMK2G, CAMK4, CAMKK2, CAPN1, CAPN2, CAPNS1, CARM1, CASP1, CASP3, CASP6, CASP7, CASP8, CASP9, CASR, CBR1, CBX4, CBX7, CCKAR, CCKBR, CCNA1, CCNA2, CCND3, CCNT1, CCR2, CCR3, CCR4, CCR8, CCR9, CD38, CD4, CD69, CD81, CDA, CDC25A, CDC25B, CDC25C, CDC42, CDC42BPA, CDC42BPB, CDC45, CDK1, CDK13, CDK14, CDK15, CDK18, CDK5, CDK5R1, CDK6, CDK8, CDK9, CDKL5, CDYL2, CELA1, CERT1, CES1, CES2, CFTR, CHAT, CHEK1, CHIA, CHRM1, CHRM2, CHRM3, CHRM4, CHRM5, CHRNA1, CHRNA3, CHRNA4, CHRNA5, CHRNA7, CHRNB1, CHRNB2, CHRNB4, CHRND, CHRNG, CHUK, CILK1, CISD1, CLK1, CLK2, CMA1, CNOT7, CNR1, CNR2, COMT, COXFA4, COXFA4L2, CPA1, CPA3, CPB1, CPB2, CPM, CPN1, CPT2, CRACR2A, CREB1, CREBBP, CSF1R, CSK, CSNK1A1L, CSNK1D, CSNK2A1, CSNK2A2, CSNK2B, CTBP2, CTDSP1, CTRB1, CTRC, CTSA, CTSB, CTSC, CTSD, CTSE, CTSG, CTSH, CTSK, CTSL, CTSS, CTSV, CXCL8, CXCR1, CXCR3, CYP11B1, CYP11B2, CYP17A1, CYP19A1, CYP1A1, CYP1A2, CYP1B1, CYP24A1, CYP26A1, CYP26B1, CYP2A6, CYP2B6, CYP2C19, CYP2C8, CYP2C9, CYP2D6, CYP3A4, CYP4F2, CYSLTR1, CYSLTR2, DAGLA, DAO, DAPK1, DAPK2, DAPK3, DBF4, DBH, DDAH1, DDO, DDOST, DHCR7, DHFR, DHODH, DLG4, DNM1, DNPEP, DPP4, DPP7, DPP8, DPP9, DPYD, DRD1, DRD2, DRD3, DRD4, DRD5, DUSP22, DUSP3, DYRK1A, DYRK1B, DYRK3, DYRK4, EBP, ECE1, EDNRA, EDNRB, EEF1A1, EEF1A2, EEF2K, EGFR, EGLN1, EGLN2, EGLN3, EIF2AK2, EIF4A1, EIF4H, ELANE, ELAVL1, ENPEP, ENPP2, EP300, EPHA4, EPHA5, EPHA7, EPHA8, EPHB3, EPHX1, EPHX2, EPOR, ERAP1, ERAP2, ERBB3, ERCC1, ERCC4, ERCC5, ERN1, ESR1, ESR2, ESRRA, ESRRB, ESRRG, EZR, F10, F11, F2, F3, F7, FAAH, FABP3, FABP4, FABP5, FAP, FBP1, FCER2, FDFT1, FDPS, FEN1, FFAR1, FFAR4, FGF1, FGF2, FKBP1A, FKBP4, FLT3, FLT4, FNTA, FNTB, FOLH1, FOLR1, FOLR2, FOS, FPGS, FPR1, FPR2, FPR3, FSHR, FTO, FUCA1, FURIN, FUT4, FUT7, FYN, G6PC1, G6PD, GAA, GABBR1, GABBR2, GABRA1, GABRA2, GABRA3, GABRA4, GABRA5, GABRA6, GABRB1, GABRB2, GABRB3, GABRD, GABRG2, GABRQ, GABRR1, GABRR2, GALE, GANC, GAPDH, GART, GBA1, GCLC, GDA, GFER, GFPT1, GGH, GGPS1, GHSR, GLA, GLB1, GLI1, GLI2, GLO1, GLS, GNAI1, GNAI3, GNAO1, GNB1, GNG2, GNPAT, GPBAR1, GPR139, GPR17, GPR174, GPR183, GPR34, GPR35, GPR84, GPR88, GRB2, GRIA1, GRIA2, GRIA3, GRIA4, GRIK1, GRIK2, GRIK3, GRIK5, GRIN1, GRIN2B, GRIN2C, GRIN2D, GRK6, GRM1, GRM2, GRM3, GRM4, GRM6, GRM8, GRPR, GSAP, GSK3A, GSK3B, GSR, GSTA1, GSTA2, GSTK1, GSTM1, GSTP1, GUSB, H1-0, HAGH, HAO1, HCAR2, HCAR3, HCK, HCN4, HCRTR1, HCRTR2, HDAC1, HDAC10, HDAC11, HDAC2, HDAC3, HDAC4, HDAC5, HDAC6, HDAC7, HDAC8, HDAC9, HEXA, HEXB, HGFAC, HIF1A, HIF1AN, HIPK4, HK1, HK2, HKDC1, HLA-A, HLA-DRB1, HMGCR, HMOX1, HNF4A, HPGD, HPGDS, HPN, HPRT1, HPSE, HRAS, HRH2, HRH4, HSD11B2, HSD17B1, HSD17B14, HSD17B2, HSD17B3, HSP90B1, HSPA1A, HSPA5, HSPD1, HTR1A, HTR1B, HTR1D, HTR1E, HTR1F, HTR2A, HTR2B, HTR2C, HTR3A, HTR4, HTR5A, HTR6, HTR7, HTT, IARS1, ICMT, IDE, IDO1, IGF2R, IGFBP1, IGFBP2, IGFBP3, IGFBP4, IGFBP5, IGFBP6, IKBKG, IL1B, IL2, IL2RA, IL6, IL6ST, IMPDH1, IMPDH2, ITGA2, ITGA2B, ITGA4, ITGA5, ITGAV, ITGB1, ITGB3, ITGB5, ITGB7, ITGB8, JUN, KAT2A, KCNA1, KCNA2, KCNA3, KCNA5, KCNB1, KCND3, KCNJ11, KCNK2, KCNK3, KCNK9, KCNMA1, KCNN4, KCNQ1, KCNQ2, KDM1A, KDM2A, KDM2B, KDM3A, KDM4A, KDM4B, KDM4C, KDM4D, KDM4E, KDM5A, KDM5B, KDM5C, KDM6B, KDM7A, KEAP1, KIF11, KIF20A, KIF20B, KISS1R, KLF5, KLK1, KLK14, KLK2, KLK3, KLK4, KLK5, KLK7, KLK8, KLKB1, KMO, KYNU, L3MBTL3, LANCL2, LAP3, LARS1, LCK, LDHA, LDHB, LDLR, LGALS1, LGALS3, LGALS4, LGALS8, LGALS9, LGMN, LHCGR, LIG1, LIMK1, LIPA, LNPEP, LOXL2, LPAR1, LPAR2, LPAR3, LPAR4, LPAR5, LPAR6, LRP6, LTA4H, LTB4R, LTB4R2, LYPLA1, LYPLA2, MAG, MAGI3, MAK, MAOA, MAOB, MAP2K6, MAP2K7, MAP3K10, MAP3K11, MAP3K7, MAP3K9, MAP4K2, MAPK12, MAPK13, MAPK8, MAPK9, MAPT, MARK2, MARK4, MAX, MB, MBOAT4, MC1R, MC3R, MC4R, MC5R, MCL1, MDH1, MDH2, MDM4, ME1, MET, METAP1, METAP2, MGAM, MGLL, MIF, MITF, MLYCD, MME, MMEL1, MMP1, MMP10, MMP11, MMP12, MMP13, MMP14, MMP15, MMP16, MMP17, MMP2, MMP25, MMP26, MMP3, MMP7, MMP8, MMP9, MNAT1, MPEG1, MPG, MPL, MPO, MT-ND1, MT-ND2, MT-ND3, MT-ND4, MT-ND4L, MT-ND5, MT-ND6, MTHFD2, MTNR1A, MTNR1B, MTR, MVD, MYC, MYLK, NAAA, NAALAD2, NAE1, NAMPT, NCEH1, NCOA1, NCOR1, NCOR2, NCSTN, NDUFA1, NDUFA10, NDUFA11, NDUFA12, NDUFA13, NDUFA2, NDUFA3, NDUFA5, NDUFA6, NDUFA7, NDUFA8, NDUFA9, NDUFAB1, NDUFAF1, NDUFAF2, NDUFAF3, NDUFAF4, NDUFB1, NDUFB10, NDUFB11, NDUFB2, NDUFB3, NDUFB4, NDUFB5, NDUFB6, NDUFB7, NDUFB8, NDUFB9, NDUFC1, NDUFC2, NDUFS1, NDUFS2, NDUFS3, NDUFS4, NDUFS5, NDUFS6, NDUFS7, NDUFS8, NDUFV1, NDUFV2, NDUFV3, NEK2, NEK6, NEU3, NFE2L2, NFKB1, NGFR, NLRP1, NLRP3, NMBR, NMUR1, NMUR2, NOD1, NOD2, NOS1, NOS2, NOS3, NOX1, NOX4, NPC1L1, NPEPPS, NPFFR1, NPFFR2, NPPA, NPR1, NPR3, NPY1R, NPY4R, NPY5R, NQO1, NQO2, NR0B1, NR0B2, NR1H2, NR1H3, NR1H4, NR3C1, NR3C2, NR4A1, NR4A2, NR5A1, NSD2, NTSR1, NTSR2, NUAK1, ODC1, OGA, OPRD1, OPRK1, OPRM1, OTC, OXER1, P2RX1, P2RX4, P2RY10, P2RY12, P2RY14, P4HA1, P4HB, P4HTM, PADI1, PADI2, PADI3, PADI4, PADI6, PAFAH1B2, PAK1, PAK4, PAM, PAOX, PARP1, PARP10, PARP12, PARP14, PARP15, PARP2, PARP3, PARP4, PASK, PAX8, PCNA, PCSK1, PCSK2, PCSK5, PCSK6, PCSK7, PDCD4, PDE4B, PDE4D, PDE5A, PDE6A, PDGFRA, PDGFRB, PDK1, PDK3, PDK4, PDYN, PEPD, PFKFB3, PFKFB4, PGD, PGF, PGGT1B, PHF8, PHGDH, PHKG2, PHLPP2, PI4KA, PIK3C2A, PIK3R1, PIM3, PIN1, PIN4, PIP5K1C, PIR, PKM, PKN1, PKN2, PLA2G10, PLA2G1B, PLA2G2A, PLA2G2C, PLA2G2D, PLA2G2E, PLA2G2F, PLA2G4A, PLA2G4B, PLA2G4C, PLA2G5, PLA2G7, PLAA, PLAT, PLAU, PLAUR, PLCG1, PLCG2, PLEC, PLG, PNP, PNPO, POLA1, POLB, POLH, POLI, POLK, POLL, POLM, PON1, PPARA, PPARD, PPARG, PPIA, PPIB, PPID, PPIG, PPM1B, PREP, PRKAA1, PRKAA2, PRKAB1, PRKAB2, PRKACA, PRKAG1, PRKCA, PRKCB, PRKCD, PRKCE, PRKCG, PRKCH, PRKCZ, PRKD1, PRKD2, PRKD3, PRKG1, PRKG2, PRKX, PRMT3, PRNP, PRSS1, PRSS3, PRSS8, PSEN1, PSEN2, PSENEN, PSMB1, PSMB2, PSMB5, PSMB8, PSMB9, PSMD14, PTAFR, PTGDR2, PTGER1, PTGER2, PTGER3, PTGER4, PTGES, PTGFR, PTGIR, PTGS1, PTGS2, PTPN1, PTPN11, PTPN2, PTPN6, PTPN7, PTPRA, PTPRB, PTPRC, PTPRF, PTPRG, PTPRS, PYGB, PYGL, PYGM, QDPR, QPCTL, QRFPR, QTRT1, RAD51, RAPGEF4, RARA, RARB, RARG, RBP4, RCE1, RELA, REN, RHOA, RIPK1, RNASEH1, RNPEP, RORA, RORB, RPA1, RPS27, RPS6KA3, RPS6KA4, RPS6KA5, RPS6KB2, RRM1, RUVBL1, RXFP2, RXRA, RXRB, RXRG, S100B, S1PR1, S1PR2, S1PR3, S1PR4, S1PR5, SCN2A, SCN3A, SCN4A, SCN5A, SCNN1A, SELE, SELL, SELP, SENP1, SENP6, SENP7, SENP8, SERPINA6, SERPINC1, SERPINE1, SGK1, SGK2, SHBG, SHC1, SHH, SIGMAR1, SIK2, SIRT1, SIRT2, SIRT3, SIRT5, SLC10A1, SLC10A2, SLC12A2, SLC12A5, SLC13A2, SLC13A3, SLC13A5, SLC15A1, SLC15A2, SLC16A3, SLC18A2, SLC18A3, SLC19A1, SLC1A1, SLC1A2, SLC1A3, SLC1A5, SLC22A1, SLC22A12, SLC22A3, SLC22A6, SLC22A8, SLC25A20, SLC27A1, SLC28A3, SLC2A1, SLC2A4, SLC37A4, SLC46A1, SLC47A1, SLC47A2, SLC5A1, SLC5A2, SLC5A4, SLC6A11, SLC6A2, SLC6A3, SLC6A4, SLC6A5, SLC6A7, SLC7A11, SLC7A5, SLC8A1, SLC8B1, SLC9A1, SLCO1B1, SLCO2A1, SLCO4C1, SLK, SMAD3, SMARCA2, SMPD2, SNCA, SOAT1, SOAT2, SPHK1, SPHK2, SPR, SPSB2, SPTLC1, SPTLC2, SRD5A1, SRD5A2, SREBF2, SSTR1, SSTR2, SSTR3, SSTR4, SSTR5, ST14, ST3GAL1, ST3GAL3, ST6GAL1, STAT1, STAT3, STAT6, STK11, STK17A, STK17B, STK3, STK32A, STS, TAAR1, TAAR5, TAB1, TACR1, TACR2, TACR3, TAOK3, TAS1R1, TAS2R14, TAS2R31, TBXA2R, TBXAS1, TCF4, TDO2, TDP1, TDP2, TERT, TGM1, TGM2, TH, THRA, THRB, TLR2, TLR8, TLR9, TMPRSS11D, TMPRSS15, TMPRSS6, TNFRSF1A, TNKS, TNKS2, TNNC1, TNNI3, TNNT2, TOP1, TOP2A, TPH1, TPH2, TPMT, TPSAB1, TRPM5, TRPM8, TRPV1, TSPO, TSSK1B, TTR, TUBB1, TUBB3, TXNRD1, TYMS, TYR, UCHL1, UGT2B7, UQCRB, USP4, USP5, UTS2R, VCP, VDR, VEGFA, VHL, VIPR2, VRK2, WEE1, WNT3A, XDH, XIAP, XPNPEP1, XPNPEP2, XPO1, YARS1, YWHAG

Column: Table1.XLSX-Sheet1-Unnamed_2
Genes (2032): AAAS, AANAT, ABCB1, ABCB11, ABCC1, ABCC3, ABCC4, ABCC5, ABCC8, ABCD1, ABCG2, ABL1, ACAP1, ACE, ACHE, ACP1, ACP3, ACP5, ACTA2, ACTB, ACTC1, ACVR1, ACVR1B, ACVR2A, ACVR2B, ACVRL1, ADA, ADAM10, ADAM12, ADAM9, ADAMTSL1, ADCY10, ADCYAP1, ADCYAP1R1, ADIPOQ, ADIPOR1, ADIPOR2, ADM, ADNP, ADORA1, ADRA2A, ADRB2, AFAP1, AFF4, AFP, AGR2, AGRP, AGT, AGTR1, AGTR2, AHI1, AHR, AHSA1, AHSG, AIP, AK6, AKR1C1, AKT1, AKT2, AKT3, ALAD, ALB, ALCAM, ALDH2, ALDH9A1, ALG5, ALG9, ALK, ALMS1, ALOX12, ALOX15, ALOX15B, ALPL, ALPP, ALX3, AMACR, AMER1, AMH, AMHR2, AMOT, AMPH, ANG, ANGPT1, ANGPT2, ANGPTL4, ANK1, ANO1, ANOS1, ANPEP, ANXA1, ANXA2, ANXA3, ANXA5, AOPEP, AP2S1, APC, APC2, APEX1, APLN, APOB, APOE, APOL4, APP, AQP1, AQP2, AQP4, AR, ARC, AREG, ARG1, ARHGAP5, ARID1A, ARID1B, ARID4A, ARL13B, ARMC5, ARNT, ARNT2, ARRB1, ARRB2, ARVCF, ARX, ASCL1, ASPH, ATF3, ATF4, ATM, ATP12A, ATP1A1, ATP1A3, ATP1A4, ATP2B3, ATP4A, ATP6AP2, ATP7A, ATR, ATRX, ATXN10, ATXN3, AURKA, AURKB, AVP, AVPR1A, AVPR1B, AVPR2, AXIN1, AXIN2, AXL, B2M, B3GAT1, B3GLCT, B9D1, B9D2, BAG1, BAIAP2L1, BAK1, BANF1, BAP1, BARD1, BAX, BBS1, BBS4, BBS5, BBS9, BCHE, BCL2, BCL2A1, BCL2L1, BCL6, BDKRB2, BDNF, BEND2, BEX1, BGLAP, BICC1, BIRC5, BIVM-ERCC5, BLM, BLVRB, BLZF1, BMI1, BMP15, BMP2, BMP4, BMP6, BMPR1A, BMPR1B, BNC1, BPTF, BRAF, BRCA1, BRCA2, BRCC3, BRINP3, BRIP1, BSG, BSND, BTC, BTK, BTRC, BUB1, BUB1B, BUB3, C10orf105, C11orf65, C14orf132, C14orf39, CA2, CA9, CABLES1, CACNA1C, CACNA1D, CACNA1G, CACNA1H, CACNA1S, CADM1, CALB2, CALCA, CALCRL, CALD1, CALM3, CALML3, CALML4, CALML5, CALML6, CALR, CAMKV, CAND1, CASP3, CASP7, CASP8, CASP9, CASR, CAT, CATIP, CAV1, CAV2, CBL, CBS, CBX2, CBY1, CC2D2A, CCDC34, CCK, CCKAR, CCKBR, CCL2, CCL22, CCL26, CCL4, CCL5, CCN2, CCNA2, CCNB1, CCNC, CCND1, CCND2, CCND3, CCNE1, CCNG1, CCR5, CCR6, CCR7, CD14, CD163, CD19, CD1A, CD1B, CD1C, CD1D, CD1E, CD274, CD276, CD28, CD34, CD36, CD38, CD4, CD40, CD40LG, CD44, CD47, CD55, CD68, CD79A, CD79B, CD80, CD81, CD86, CD8A, CD99, CD99L2, CDC25C, CDC42, CDC42BPB, CDC6, CDC73, CDH1, CDH11, CDH13, CDH16, CDH2, CDH22, CDH23, CDH3, CDK1, CDK2, CDK4, CDK5, CDK5R1, CDK6, CDK8, CDKAL1, CDKN1A, CDKN1B, CDKN1C, CDKN2A, CDKN2B, CDKN2C, CDKN2D, CDKN3, CDON, CDT1, CDX2, CEACAM5, CEBPA, CEL, CENPS, CEP120, CEP128, CEP152, CEP290, CEP57, CFH, CFI, CFTR, CGA, CGB3, CGB5, CGB7, CHD7, CHEK1, CHEK2, CHGA, CHGB, CHI3L1, CHKA, CHMP2B, CHUK, CIB1, CIITA, CIRBP, CISD2, CKS1B, CLCF1, CLCN2, CLCNKB, CLDN1, CLDN9, CLIC6, CLOCK, CLPP, CLU, CMKLR1, CNBP, CNMD, CNR1, CNTF, CNTFR, CNTLN, CNTNAP2, COG2, COL14A1, COL1A1, COL1A2, COL2A1, COL4A1, COL4A2, COL4A5, COL7A1, COMT, COPB1, COPG1, COPS5, COQ6, CORT, CPA6, CPAP, CPD, CPE, CPLANE1, CPZ, CR1, CR2, CRABP1, CRABP2, CRAT, CRBN, CREB1, CREB3L2, CREBBP, CREM, CRH, CRHBP, CRHR1, CRHR2, CRIPTO, CRP, CRTC1, CRX, CSF1, CSF2, CSF3, CSH1, CSH2, CSHL1, CSMD1, CSNK2A1, CST3, CSTA, CT55, CTBP1, CTCF, CTF1, CTHRC1, CTLA4, CTNNA1, CTNNA3, CTNNB1, CTNND1, CTSB, CTSD, CTSK, CTSL, CTTN, CUL1, CXADR, CXCL1, CXCL10, CXCL12, CXCL8, CXCR2, CXCR3, CXCR4, CYB5A, CYCS, CYP11A1, CYP11B1, CYP11B2, CYP17A1, CYP19A1, CYP1A1, CYP1A2, CYP1B1, CYP21A2, CYP26A1, CYP2A6, CYP2C9, CYP2D6, CYP2E1, CYP3A4, CYP3A5, CYSLTR2, DACH1, DAPK1, DAXX, DBH, DCC, DCX, DDC, DDR1, DES, DHCR24, DHCR7, DHFR, DHH, DHX37, DIABLO, DIAPH2, DICER1, DIO1, DIO2, DIRAS3, DIS3, DIS3L2, DISC1, DISP1, DKC1, DKK1, DLEC1, DLG1, DLG2, DLGAP2, DLK1, DLL1, DLL3, DMD, DMRT1, DMRT3, DNA2, DNAH10, DNAH8, DNAJB11, DNAJC21, DNASE1, DNMT1, DNMT3A, DNMT3B, DOCK8, DPF2, DPP4, DPYD, DPYSL5, DRD1, DRD2, DRD3, DRD4, DSG1, DSP, DUOX2, DUOXA2, DUSP1, DUSP19, DUSP2, DUSP6, DYRK1A, E2F1, E2F3, EBAG9, ECE1, EDA, EDA2R, EDN1, EDN2, EDN3, EDNRA, EDNRB, EFEMP1, EFL1, EFR3A, EFR3B, EGF, EGFL7, EGFR, EGR1, EIF2AK2, EIF2AK3, EIF2B4, EIF2S1, EIF2S3, ELANE, ELAVL1, ELF3, ELK1, ELP4, EMX2, ENAM, ENG, ENO1, ENO2, EP300, EPAS1, EPB41, EPB41L3, EPCAM, EPHA2, EPHA3, EPHB2, EPHB4, EPHX1, EPO, EPS8, ERAS, ERBB2, ERBB3, ERBB4, ERCC1, ERCC2, ERCC3, ERCC4, ERCC5, ERCC6, ERF, ERG, ERGIC1, ESCO2, ESM1, ESPL1, ESR1, ESR2, ESRRB, ESX1, ETS1, ETS2, ETV1, ETV4, ETV6, ETV7, EVL, EWSR1, EXT1, EXT2, EYA1, EZH2, EZR, F13A1, F2R, F2RL1, F2RL2, FABP7, FAH, FAN1, FANCA, FANCB, FANCC, FANCD2, FANCD2OS, FANCE, FANCF, FANCG, FANCI, FANCL, FANCM, FAP, FARSA, FAS, FASLG, FASN, FBLN1, FBN1, FBXW7, FDX1, FGA, FGD1, FGF1, FGF10, FGF17, FGF2, FGF23, FGF4, FGF7, FGF8, FGFR1, FGFR2, FGFR3, FGFR4, FGR, FH, FHL3, FIGLA, FIP1L1, FKBP5, FKBP6, FLCN, FLNA, FLNB, FLOT1, FLRT3, FLT1, FLT4, FMO3, FMR1, FN1, FOLH1, FOLR1, FOS, FOSL1, FOXA1, FOXA2, FOXC1, FOXE1, FOXH1, FOXL2, FOXM1, FOXO1, FOXO3, FOXP1, FOXP2, FOXP3, FPR2, FRS3, FSCN1, FSHB, FSHR, FST, FTO, FURIN, FZD5, FZD6, G6PC1, G6PD, GABARAP, GABBR1, GABRG3, GAD1, GAD2, GADD45A, GADD45G, GAL, GALNT12, GALNT3, GALR1, GALR2, GALR3, GANAB, GAPDH, GAS1, GAS6, GAST, GATA1, GATA2, GATA3, GATA4, GATA6, GBA1, GCG, GCK, GCM2, GCNA, GDF15, GDF9, GDNF, GFAP, GFRA1, GFRA2, GGH, GGT1, GH1, GH2, GHR, GHRH, GHRHR, GHRL, GHSR, GIP, GIPR, GJA1, GJB2, GLB1, GLI1, GLI2, GLI3, GLIS3, GLO1, GLP1R, GLS, GLUL, GMNN, GMPPA, GNA11, GNA14, GNAI1, GNAI2, GNAI3, GNAQ, GNAS, GNB2, GNB3, GNG12, GNRH1, GNRH2, GNRHR, GPC3, GPR101, GPR161, GPR3, GPR4, GPR50, GPR88, GPT, GPX1, GRB10, GREM1, GRIA2, GRIN1, GRIN2A, GRIN2B, GRK2, GRM7, GRP, GRPR, GSK3B, GSR, GSTM1, GSTP1, GSTT1, GTF2I, GUCA2A, GUCY2C, GUK1, GUSB, GZMB, H2AX, H3-3A, H3-3B, H3-4, H3C1, H3C14, H4C16, H6PD, HABP2, HBB, HBEGF, HCRT, HCRTR1, HCRTR2, HDAC1, HDAC11, HDAC2, HDAC3, HDAC4, HDAC9, HDC, HDGF, HERC2, HES1, HESX1, HFE, HFM1, HGF, HGS, HHEX, HID1, HIF1A, HIGD1B, HLA-A, HLA-B, HLA-DPB1, HLA-DQB1, HLA-DRB1, HLA-G, HMGA1, HMGA2, HMGB1, HMOX1, HNF1A, HNF1B, HNF4A, HNRNPC, HNRNPU, HOXB13, HOXD13, HP, HPGD, HPRT1, HPSE, HRAS, HRH2, HS6ST1, HSD11B1, HSD11B2, HSD17B1, HSD17B3, HSD17B4, HSD3B1, HSD3B2, HSP90AA1, HSP90AB1, HSPA1A, HSPA4, HSPA5, HSPA8, HSPB2, HSPD1, HSPG2, HTR1A, HTR2A, HTR2C, HTR3A, HTRA1, HYCC1, HYCC2, HYLS1, IAPP, IARS2, IBSP, ICAM1, IDH1, IDH2, IDO1, IDUA, IER3IP1, IFI27, IFNA1, IFNA2, IFNB1, IFNG, IFT140, IFT172, IGF1, IGF1R, IGF2, IGF2BP1, IGF2BP3, IGF2R, IGFBP1, IGFBP2, IGFBP3, IGFBP4, IGFBP5, IGFBP6, IGFBP7, IGSF1, IHH, IKBKG, IKZF1, IL10, IL10RA, IL10RB, IL11, IL12B, IL13, IL17A, IL17RD, IL17REL, IL18, IL18R1, IL1A, IL1B, IL1R1, IL1RAPL2, IL1RN, IL2, IL2RA, IL2RB, IL2RG, IL3, IL32, IL33, IL36A, IL4, IL4R, IL5, IL6, IL6R, IL6ST, IL7, IL9, INA, ING4, INHA, INHBA, INHBB, INHBC, INPP5E, INS, INS-IGF2, INSL3, INSM1, INSR, IRF1, IRF4, IRS1, IRS2, IRS4, ISG15, ISL1, ITGA4, ITGA5, ITGAV, ITGB1, ITGB2, ITGB4, ITIH4, IVL, JAG1, JAK2, JCHAIN, JUN, JUNB, JUND, JUP, KANSL1, KAT2B, KAT5, KAT6B, KATNAL2, KATNBL1, KCNH1, KCNH2, KCNH6, KCNJ1, KCNJ11, KCNJ3, KCNJ5, KCNK3, KCNK5, KCNK9, KCNMA1, KCNN3, KCNQ1, KCTD13, KDM1A, KDM6A, KDR, KHDC3L, KIAA0513, KIAA0586, KIAA0753, KIAA0930, KIAA1549, KIF7, KISS1, KISS1R, KIT, KITLG, KL, KLC3, KLF4, KLF5, KLF6, KLK10, KLK2, KLK3, KLK4, KLK6, KLLN, KLRK1, KMT2A, KMT2D, KMT2E, KNG1, KRABD4, KRAS, KRT1, KRT10, KRT13, KRT14, KRT15, KRT16, KRT17, KRT18, KRT19, KRT20, KRT5, KRT7, KRT8, L1CAM, LAPTM4B, LARP7, LARS2, LATS1, LATS2, LBR, LCN1, LCN2, LDHA, LDLR, LEF1, LEP, LEPR, LGALS1, LGALS3, LGALS3BP, LGR4, LGR6, LHB, LHCGR, LHX2, LHX3, LHX4, LIF, LIFR, LIG4, LILRA4, LIMA1, LIN28B, LLGL1, LMNA, LMO2, LMOD1, LNPEP, LOC102723407, LOX, LPP, LRBA, LRIG1, LRIG2, LRP2, LRP5, LRRC56, LTA, LTF, LZTR1, MACROD2, MAD2L1, MAD2L2, MADD, MAF, MAFA, MAGEA3, MAGEL2, MALT1, MAML2, MAMLD1, MAOA, MAP1B, MAP2, MAP2K1, MAP2K2, MAP2K4, MAP3K1, MAPK1, MAPK10, MAPK14, MAPK3, MAPK8, MAPK8IP1, MAPRE1, MAPT, MATR3, MAX, MBD4, MBL2, MBP, MC1R, MC2R, MC4R, MCC, MCFD2, MCHR1, MCHR2, MCL1, MCM2, MCM4, MCM5, MCM6, MCM7, MCM8, MCM9, MDH2, MDK, MDM2, MECP2, MED12, MEN1, MEST, MET, METTL3, MGMT, MICA, MIF, MITF, MKI67, MKKS, MKRN3, MKS1, MLANA, MLH1, MLH3, MLN, MLXIPL, MME, MMP1, MMP13, MMP14, MMP2, MMP20, MMP7, MMP9, MN1, MPDU1, MPO, MRAP, MRE11, MRPS22, MS4A1, MSH2, MSH3, MSH4, MSH5, MSH6, MSLN, MSMB, MSN, MSTO1, MSX1, MT-ATP8, MT-CO1, MT-CO3, MT-CYB, MT-ND1, MT-ND5, MT-ND6, MT3, MTA1, MTAP, MTHFR, MTHFSD, MTOR, MTR, MTUS1, MUC1, MUTYH, MVP, MXI1, MYB, MYC, MYCN, MYH8, MYO15A, MYO5B, MYOD1, MZB1, NAB2, NANOS1, NAT2, NBAS, NBN, NCAM1, NCF2, NCF4, NCOA1, NCOA2, NCOA3, NCOR1, NCOR2, NDE1, NDN, NDRG2, NDUFA13, NDUFS3, NEDD4L, NEK8, NES, NEUROD1, NEUROG1, NEUROG3, NF1, NF2, NFIB, NFIC, NFIX, NFKB1, NFKB2, NFKBIA, NGF, NGFR, NHERF1, NIBAN2, NKX2-1, NKX2-5, NKX3-1, NLGN3, NLRP7, NMB, NME1, NMU, NMUR1, NNAT, NODAL, NOG, NOL4, NONO, NOS1, NOS2, NOS3, NOTCH1, NOTCH2, NOTCH3, NPAP1, NPAS3, NPHP1, NPM1, NPPA, NPPB, NPPC, NPR1, NPR2, NPR3, NPVF, NPY, NQO1, NR0B1, NR1H2, NR1H3, NR2F1, NR3C1, NR3C2, NR4A1, NR4A2, NR5A1, NR5A2, NRAS, NRDC, NRG1, NRP1, NRXN1, NSD1, NSMCE2, NSMF, NTF3, NTHL1, NTRK1, NTRK2, NTRK3, NTS, NTSR1, NTSR2, NUDT1, NUDT6, NUP107, NUPR1, NUTM1, OCA2, ODC1, OFD1, OGFOD2, OGG1, OGN, OLIG2, OPCML, OPRK1, OPRM1, OR52E6, OSM, OSMR, OTUD6B, OTX2, OXT, OXTR, P2RX7, PAEP, PALB2, PAM, PAM16, PARP1, PAX2, PAX3, PAX4, PAX5, PAX6, PAX7, PAX8, PBX1, PCDH15, PCNA, PCNT, PCSK1, PCSK1N, PCSK2, PCSK5, PCSK6, PDCD1, PDCD10, PDE10A, PDE11A, PDE2A, PDE3B, PDE4A, PDE6D, PDE8B, PDGFA, PDGFB, PDGFRA, PDGFRB, PDLIM5, PDPK1, PDPN, PDX1, PDYN, PECAM1, PEG10, PEG3, PENK, PER2, PEX1, PFDN2, PGF, PGR, PHB2, PHF21B, PHF6, PHKA2, PI4KA, PIBF1, PIK3CA, PIK3CB, PIK3CG, PIK3R1, PIK3R2, PIP, PIP5K1C, PIPOX, PITX1, PITX2, PITX3, PKD1, PKD2, PKHD1, PKLR, PKM, PKN1, PLA2G2A, PLA2G4A, PLA2G6, PLAG1, PLAGL1, PLAT, PLAU, PLAUR, PLCB1, PLCB3, PLCB4, PLCG1, PLG, PLK1, PLVAP, PMCH, PMM2, PMS1, PMS2, PNLDC1, PNMA2, PNPLA6, PODXL, POLA1, POLD1, POLE, POLG, POLR2L, POLR3A, POLR3B, POLR3GL, POLR3H, POMC, POP5, POR, POSTN, POU1F1, POU2F1, POU3F2, POU3F3, POU3F4, POU4F1, POU5F1, POU5F1B, POU6F2, PPARA, PPARD, PPARG, PPM1B, PPM1H, PPP2R3C, PPY, PRAME, PRDM1, PRDM2, PRDX5, PREB, PRKAA1, PRKAA2, PRKACA, PRKACB, PRKACG, PRKAR1A, PRKAR1B, PRKAR2A, PRKAR2B, PRKCA, PRKCB, PRKCD, PRKCZ, PRKD1, PRKDC, PRKG1, PRKN, PRKX, PRL, PRLH, PRLHR, PRLR, PRNP, PROK2, PROKR2, PROM1, PROP1, PRPF3, PRPSAP1, PRSS8, PRTN3, PSIP1, PSMC3IP, PSMD12, PSMD4, PTCH1, PTCH2, PTDSS1, PTEN, PTF1A, PTGDS, PTGER4, PTGES, PTGES3, PTGS1, PTGS2, PTH, PTH1R, PTHLH, PTK2, PTK2B, PTMA, PTN, PTP4A3, PTPN1, PTPN11, PTPN22, PTPN3, PTPRC, PTPRJ, PTPRN, PTPRN2, PTPRS, PTPRT, PTS, PTTG1, PTTG1IP, PTTG2, PUF60, PUS1, PXN, PYGM, PYY, QPCT, RAB10, RAB14, RAB18, RAB27A, RAB3B, RAB3GAP1, RAC1, RACK1, RAD50, RAD51, RAD51B, RAD51C, RAD51D, RAD54B, RAD54L, RAF1, RAG1, RALGAPA1, RALY, RAP1A, RARA, RARB, RARS1, RASA1, RASSF1, RB1, RBBP5, RBBP8, RBFOX3, RBL2, RBM28, RBM8A, RBP1, RDX, RECK, RECQL4, REG1A, REG1B, REG3A, RELA, RELN, REN, RERG, REST, RET, RETN, REV3L, RFWD3, RFX1, RHBDD3, RHO, RHOA, RHPN2, RICTOR, RING1, RLN2, RNASEL, RNF113A, RNF212, RNF216, RNF43, RNF6, RNPC3, ROBO1, RPE65, RPGRIP1L, RPLP0, RPLP1, RPLP2, RPS10, RPS15, RPS19, RPS20, RPS23, RPS27A, RPS3, RPS6KB1, RPTOR, RRAS2, RRM1, RRM2B, RSPO1, RTCB, RTEL1, RTF2, RUNX1, RUNX2, RUNX3, RWDD3, RXFP1, RXFP2, RXRA, RXRB, RXRG, RYR1, S100A1, S100A2, S100A4, S100A5, S100A6, S100A9, S100B, SALL1, SALL4, SAP30BP, SATB1, SATB2, SBDS, SCG2, SCG3, SCG5, SCGB1D2, SCGB2A1, SCGN, SCN4A, SCN8A, SCNN1A, SCNN1B, SCNN1G, SCT, SCTR, SDC1, SDHA, SDHAF2, SDHB, SDHC, SDHD, SELE, SELP, SEMA3A, SEMA3E, SEMA4A, SERINC1, SERPINA1, SERPINA3, SERPINA4, SERPINA6, SERPINA7, SERPINB5, SERPINB9, SERPINE1, SETD2, SF1, SF3B1, SF3B6, SFRP1, SFRP2, SFRP4, SFTPB, SGCB, SGK1, SGPL1, SH3PXD2A, SHBG, SHH, SHOX, SIM1, SIN3A, SIRT1, SIRT2, SIX1, SIX3, SIX6, SKIC2, SKIC3, SKP2, SLC12A1, SLC12A3, SLC16A1, SLC16A2, SLC17A5, SLC18A2, SLC1A2, SLC1A3, SLC25A27, SLC26A4, SLC26A7, SLC29A2, SLC29A3, SLC2A1, SLC2A2, SLC2A4, SLC30A10, SLC30A8, SLC37A4, SLC5A5, SLC67A1, SLC6A2, SLC6A4, SLCO2A1, SLIT1, SLPI, SLX4, SMAD2, SMAD3, SMAD4, SMAD7, SMARCA2, SMARCA4, SMARCB1, SMARCE1, SMC1A, SMCHD1, SMIM20, SMO, SMPD3, SNAI1, SNAI2, SNAP25, SNCA, SND1, SNED1, SNRPN, SOAT1, SOCS1, SOCS3, SOD1, SOD2, SOHLH1, SORD, SORT1, SOS1, SOST, SOX10, SOX11, SOX2, SOX3, SOX4, SOX5, SOX9, SP1, SPAG17, SPARC, SPECC1L, SPIDR, SPP1, SPRED1, SPRY4, SQSTM1, SRA1, SRC, SRCIN1, SRD5A1, SRD5A2, SRD5A3, SREBF1, SRP54, SRPX2, SRY, SSR4, SST, SSTR1, SSTR2, SSTR3, SSTR4, SSTR5, ST14, STAG2, STAG3, STAR, STAT1, STAT3, STAT5A, STAT5B, STAT6, STC1, STEAP3, STIL, STK11, STK33, STMN1, STON1-GTF2A1L, STS, STUB1, STX3, STXBP2, SUFU, SULT1A1, SULT2A1, SURF4, SV2A, SYCE1, SYCP3, SYNE2, SYP, SYTL4, TAC1, TAC3, TACR1, TACR3, TACSTD2, TAF1, TAF4B, TAP2, TAX1BP3, TBC1D32, TBL1X, TBL1XR1, TBX1, TBX15, TBX19, TBX2, TBX20, TBX3, TCF12, TCF3, TCF4, TCF7, TCF7L2, TCHP, TCTN1, TCTN2, TCTN3, TEAD4, TEF, TEK, TERF1, TERT, TET2, TEX11, TEX14, TF, TFAP2A, TFF1, TFF2, TFF3, TFRC, TG, TGFA, TGFB1, TGFB2, TGFB3, TGFBR1, TGFBR2, TGFBR3L, TGIF1, TH, THBS1, THBS2, THBS4, THOC2, THPO, THRA, THRB, TIMP1, TIMP2, TIMP3, TINCR, TK1, TKT, TLE1, TLR2, TLR3, TLR4, TMCO1, TMEFF2, TMEM107, TMEM165, TMEM216, TMEM231, TMEM45A, TMEM67, TNF, TNFRSF10A, TNFRSF10B, TNFRSF11A, TNFRSF11B, TNFRSF13B, TNFRSF13C, TNFRSF1A, TNFRSF1B, TNFRSF6B, TNFRSF8, TNFRSF9, TNFSF11, TNFSF13B, TNFSF15, TNKS2, TOE1, TOP1, TOP2A, TP53, TP53BP1, TP63, TP73, TPD52, TPH1, TPH2, TPI1, TPO, TPT1, TRAF7, TRH, TRHDE, TRHR, TRIM28, TRIM37, TRMT112, TRPM6, TSC1, TSC2, TSC22D3, TSHB, TSHR, TSPO, TSPY1, TTC21B, TTC7A, TTC7B, TTR, TUBA1A, TUBA1B, TUBB, TUBB1, TUBB3, TUBGCP3, TUG1, TWIST1, TXN, TXNL4B, TXNRD2, TYMP, TYMS, TYR, U2AF1, UBC, UBE2T, UBE3A, UCHL1, UCN, UCN3, UCP2, UFD1, UPK3A, USP48, USP7, USP8, VAMP1, VAMP7, VANGL2, VAPB, VCAM1, VCAN, VCP, VDR, VEGFA, VEGFC, VEGFD, VHL, VIM, VIP, VIPR1, VIPR2, VPS13B, VSIR, VTN, VWF, WASHC5, WDPCP, WDR11, WDR4, WEE1, WFDC2, WFS1, WIF1, WNK1, WNK4, WNT1, WNT10A, WNT2, WNT4, WNT5A, WRN, WT1, WWOX, WWTR1, XBP1, XIAP, XPA, XRCC1, XRCC2, XRCC3, XRCC4, XRCC5, XRCC6, YAP1, YBX1, YIPF6, YWHAE, YY1, ZBTB5, ZEB1, ZFPM2, ZIC2, ZMYND15, ZNF148, ZNF248, ZNF276, ZNF331, ZNF383, ZNF423, ZNF432, ZNF70, ZNRF3, ZRSR2, ZSCAN23, ZSCAN25, ZSWIM6

Column: Table1.XLSX-Sheet1-Unnamed_4
Genes (392): ABCB1, ABCB11, ABCC1, ABCC4, ABCC8, ABCG2, ACE, ACHE, ACP1, ACVR2A, ACVR2B, ACVRL1, ADA, ADAM12, ADRB2, AHR, AKR1C1, AKT1, AKT2, AKT3, ALB, ALDH2, ALOX12, ALOX15, ALOX15B, ALPL, ANPEP, APEX1, APP, AR, ARG1, ATP12A, AVPR1A, AVPR2, AXL, BCHE, BCL2A1, CA2, CA9, CACNA1D, CACNA1S, CASP3, CASP7, CASP8, CASP9, CASR, CCKAR, CCKBR, CCNA2, CCND3, CD38, CD4, CD81, CDC25C, CDC42, CDC42BPB, CDK1, CDK5, CDK5R1, CDK6, CDK8, CFTR, CHEK1, CHUK, CNR1, COMT, CREB1, CREBBP, CSNK2A1, CTSB, CTSD, CTSK, CTSL, CXCL8, CXCR3, CYP11B1, CYP11B2, CYP17A1, CYP19A1, CYP1A1, CYP1A2, CYP1B1, CYP26A1, CYP2A6, CYP2C9, CYP2D6, CYP3A4, CYSLTR2, DAPK1, DBH, DHCR7, DHFR, DPP4, DPYD, DRD1, DRD2, DRD3, DRD4, DYRK1A, ECE1, EDNRA, EDNRB, EGFR, EIF2AK2, ELANE, ELAVL1, EP300, EPHX1, ERBB3, ERCC1, ERCC4, ERCC5, ESR1, ESR2, ESRRB, EZR, FAP, FGF1, FGF2, FLT4, FOLH1, FOLR1, FOS, FPR2, FSHR, FTO, FURIN, G6PD, GABBR1, GAPDH, GGH, GHSR, GLB1, GLI1, GLI2, GLO1, GLS, GNAI1, GNAI3, GPR88, GRIA2, GRIN1, GRIN2B, GRPR, GSK3B, GSR, GSTM1, GSTP1, GUSB, HCRTR1, HCRTR2, HDAC1, HDAC11, HDAC2, HDAC3, HDAC4, HDAC9, HIF1A, HLA-A, HLA-DRB1, HMOX1, HNF4A, HPGD, HPRT1, HPSE, HRAS, HRH2, HSD11B2, HSD17B1, HSD17B3, HSPA1A, HSPA5, HSPD1, HTR1A, HTR2A, HTR2C, HTR3A, IDO1, IGF2R, IGFBP1, IGFBP2, IGFBP3, IGFBP4, IGFBP5, IGFBP6, IKBKG, IL1B, IL2, IL2RA, IL6, IL6ST, ITGA4, ITGA5, ITGAV, ITGB1, JUN, KCNJ11, KCNK3, KCNK9, KCNMA1, KCNQ1, KDM1A, KISS1R, KLF5, KLK2, KLK3, KLK4, LDHA, LDLR, LGALS1, LGALS3, LHCGR, LNPEP, MAOA, MAPK8, MAPT, MAX, MC1R, MC4R, MCL1, MDH2, MET, MIF, MITF, MME, MMP1, MMP13, MMP14, MMP2, MMP7, MMP9, MPO, MT-ND1, MT-ND5, MT-ND6, MTR, MYC, NCOA1, NCOR1, NCOR2, NDUFA13, NDUFS3, NFKB1, NGFR, NMUR1, NOS1, NOS2, NOS3, NPPA, NPR1, NPR3, NQO1, NR0B1, NR1H2, NR1H3, NR3C1, NR3C2, NR4A1, NR4A2, NR5A1, NTSR1, NTSR2, ODC1, OPRK1, OPRM1, PAM, PARP1, PAX8, PCNA, PCSK1, PCSK2, PCSK5, PCSK6, PDGFRA, PDGFRB, PDYN, PGF, PI4KA, PIK3R1, PIP5K1C, PKM, PKN1, PLA2G2A, PLA2G4A, PLAT, PLAU, PLAUR, PLCG1, PLG, POLA1, PPARA, PPARD, PPARG, PPM1B, PRKAA1, PRKAA2, PRKACA, PRKCA, PRKCB, PRKCD, PRKCZ, PRKD1, PRKG1, PRKX, PRNP, PRSS8, PTGER4, PTGES, PTGS1, PTGS2, PTPN1, PTPN11, PTPRC, PTPRS, PYGM, RAD51, RARA, RARB, RELA, REN, RHOA, RRM1, RXFP2, RXRA, RXRB, RXRG, S100B, SCN4A, SCNN1A, SELE, SELP, SERPINA6, SERPINE1, SGK1, SHBG, SHH, SIRT1, SIRT2, SLC18A2, SLC1A2, SLC1A3, SLC2A1, SLC2A4, SLC37A4, SLC6A2, SLC6A4, SLCO2A1, SMAD3, SMARCA2, SNCA, SOAT1, SRD5A1, SRD5A2, SSTR1, SSTR2, SSTR3, SSTR4, SSTR5, ST14, STAT1, STAT3, STAT6, STK11, STS, TACR1, TACR3, TCF4, TERT, TH, THRA, THRB, TLR2, TNFRSF1A, TNKS2, TOP1, TOP2A, TPH1, TPH2, TSPO, TTR, TUBB1, TUBB3, TYMS, TYR, UCHL1, VCP, VDR, VEGFA, VHL, VIPR2, WEE1, XIAP

Column: Table1.XLSX-Sheet1-Unnamed_6
Genes (43): ABCC4, ADRB2, AHR, AKT1, CASP3, CDK6, CTSD, CXCL8, CXCR3, CYP1A1, CYP1A2, CYP2D6, CYP3A4, EGFR, FOS, G6PD, GSK3B, HDAC1, HDAC11, HDAC2, HDAC3, HDAC4, HDAC9, HMOX1, HPGD, IGFBP6, IL1B, IL2, IL6, JUN, MAPK8, MYC, NFKB1, NQO1, PPARG, PRKCZ, PTGS2, RELA, SSTR1, SSTR3, TLR2, TPH1, VDR
